Paper: PMC8792397
Source: Rummagene, which extracts columns of genes from supplementary tables. Genes are given as human symbols even where the study used another organism, and not in the table's order.

Column: CTM2-12-e717-s001.docx-2-Antibody
Caption: 161‐ and 16‐fold (mean) at day 60 relative to day 0 (baseline), respectively (Figure **S1A**)  Supporting Information  Click here for additional data file
Genes (11): IL7R, CCR6, CXCR5, CXCR3, CCR7, CD4, CD19, CD38, ICOS, CD27, CD8A
